Paper: PMC3005904
Gene lists read by software from the paper's tables and supplementary files (Rummagene). Names were converted to human gene symbols, whatever the organism studied; row order is not kept.

Column: ddq469.nxml--Locus
Caption: evidence of association in our data. We observed P-values < 0.05 for SNPs in 4p**1**  Association results at previously reported lociControlsPARK16GAKBST1SNCALRRK2MAPT
Genes (5): MAPT, BST1, GAK, SNCA, LRRK2
